Gene lists read by software from the paper's tables and supplementary files (Rummagene). Names were converted to human gene symbols, whatever the organism studied; row order is not kept.

Genes (9): CD22 CEBPA CEBPG GPI HAMP HCST NFKBID PEPD TYROBP
Column: 1471-2350-12-14.nxml--Symbol
Caption: The AAA**1**  Functional positional candidate genes studied by genetic associationPEPDCEBPGCEBPAGPIHAMPCD22NFKBIDTYROBPHCST

Paper: PMC3037298
